Paper: PMC9822106 (part 136 of 178)
Source: Rummagene, which extracts columns of genes from supplementary tables. Genes are given as human symbols even where the study used another organism, and not in the table's order.

Column: pcbi.1010761.s009.xlsx-Epi_GEMs-V6213
Genes (38): CD79B, FGR, MMP12, GAPT, MUCL1, SMIM43, AZGP1, CNR2, TNXB, TYROBP, CLEC4E, SIGLEC10, CD1E, PRKCB, SDS, KLHL17, L3MBTL4, TMEM273, NIBAN3, MCEMP1, HP, MXRA8, DUOXA2, BICC1, FCN1, NNMT, SIGLEC14, ALG11, NLRC4, TMPRSS2, MS4A2, TNFSF4, BRICD5, CR1, VNN2, CARMIL2, MFAP4, UTF1

Column: pcbi.1010761.s009.xlsx-Epi_GEMs-V6214
Genes (33): CEACAM4, RHOU, IL17A, TMPRSS11B, CXCR2, PIGR, CTSL, LYZ, CST1, CD177, MYOM2, LRRC25, MXRA8, MS4A2, IL21R, PTGDS, CHIT1, TLR7, ADPRH, FAM177B, DLEU7, CXCL9, PRDM8, TPSAB1, RGS18, ZNF831, KLHL17, NCR1, CD4, KCNA3, SPRR2E, FCGR2A, SIGLEC7

Column: pcbi.1010761.s009.xlsx-Epi_GEMs-V6215
Genes (31): GIMAP5, PF4, SRGN, OPRM1, MXRA8, MBOAT1, DEFB4A, C12orf42, EDNRB, PRKCB, FCER1G, PDCD1, IGSF22, KIF19, TMIGD2, CSF2RB, KCNK5, MEF2C, RLN1, KLHL17, FPR3, KRT78, GSTA1, TLR7, CD68, SARDH, MUC16, KLRB1, SLAIN1, FAM78A, CA2

Column: pcbi.1010761.s009.xlsx-Epi_GEMs-V6216
Genes (39): TESPA1, DIO2, MXRA8, FCGR3A, AQP9, DEFB1, CIMIP2B, SH2D1A, MMP12, ZNF43, NTRK1, NLRP12, PARP16, SLC6A14, TOGARAM2, C1QA, GPR65, FCGR1A, CD36, CCDC141, CYYR1, IL36RN, SLFN12L, CCDC152, KLHL17, CXCR3, CD1D, MAL, KLRC2, CALHM6, SRGN, ITGB2, LILRA5, SLC14A1, CARNS1, S100A4, RHOJ, NLRC3, FPR1

Column: pcbi.1010761.s009.xlsx-Epi_GEMs-V6217
Genes (36): MXRA8, MPEG1, FGR, IL33, IL18RAP, CTLA4, SNTB1, ALPL, SPN, CCN5, SPIB, CLEC4D, VSIG4, FAM167B, CST1, CD4, F2RL3, TRAT1, TKTL1, DEFB4A, PACSIN1, CD1A, LILRA5, C1QA, IRF8, ERP27, OMD, F5, CXCL12, ABCB1, KLHL17, RUNX1T1, BCAS1, DPT, ADPRH, TOGARAM2

Column: pcbi.1010761.s009.xlsx-Epi_GEMs-V6218
Genes (34): FAM110D, SLAMF9, PNMA5, C1QA, ESM1, GALNT6, FPR1, UBE3D, RGS4, IL17RB, TSHZ3, TIE1, CRACR2A, C5AR2, MXRA8, KIR2DL4, KLHL17, SLFN12L, SIRPB2, CLEC12A, UTS2, PADI2, MPEG1, FAM3D, DNAAF1, NCF2, MMP17, F2RL3, BTLA, NCR3, FCER1G, DENND1C, SLC8A1, P2RX1

Column: pcbi.1010761.s009.xlsx-Epi_GEMs-V6219
Genes (34): KLHL17, CCR5, LILRB4, MLC1, SIDT1, F5, SPNS2, ADGRG3, CD300E, ZNF287, SIRPG, CLDN3, DPF3, IL9R, PIK3CG, VCAN, MATK, CD38, VIM, STATH, GPR162, WDFY4, FAM24B, TNFRSF17, ZNF320, ZNF736, KIF5C, MXRA8, CLEC5A, KLRK1, SCGB3A1, NAP1L2, HTRA3, CXCL5

Column: pcbi.1010761.s009.xlsx-Epi_GEMs-V6220
Genes (35): KCNQ1, TCAP, ABCD2, AIF1, HAVCR2, CCDC141, LYG2, C12orf42, PTPN22, FCAR, FIBIN, JHY, RGS4, MXRA8, B3GAT1, ADA2, PGLYRP2, RGS1, ADGRE1, SNAI3, AMZ1, KLHL17, TMEM176B, ZNF813, PCDH9, STATH, ADAMTS6, P2RY8, ZNF726, NTRK1, KIR2DL3, PILRA, GPR18, HGF, IL7R

Column: pcbi.1010761.s009.xlsx-Epi_GEMs-V6221
Genes (34): NRROS, CDA, MXRA8, NLRP12, MNDA, NTRK1, CXCL10, ZNF671, SPN, KRT23, RNASE6, DENND1C, SLAMF9, ITGA4, CLEC4C, MRGPRF, NHLRC4, FGD2, FCGR1A, RNASE2, KBTBD8, SULT1A3, ADAMDEC1, KLHL17, OLFML3, ROBO4, METAP1D, RGS13, GDF10, SIGLEC5, SLFN12L, MYO7A, ADGRG5, ZNF417

Column: pcbi.1010761.s009.xlsx-Epi_GEMs-V6222
Genes (38): LILRA2, UTS2, ABCB4, TNFRSF8, CD300LB, HK3, KLHL17, S100Z, PARP15, SAMSN1, ARRDC5, MRGPRF, FN1, PDGFD, CD300C, TMEM244, NTS, ATP2A3, C2CD4B, SLC16A6, GIMAP8, CXCR6, PCNX2, LRRC15, NUP210, CLEC4A, CTSS, LILRB1, ZNF385D, TXK, THEMIS, ZNF831, FCER1A, MXRA8, BPIFB1, ATP1A3, IQCN, CD1C

Column: pcbi.1010761.s009.xlsx-Epi_GEMs-V6223
Genes (35): IRAG2, MXRA8, FAM13C, TNFRSF17, ADAMTS6, LST1, LASP1NB, NCR3, A2ML1, IGSF6, GPR160, ESAM, WNT2, GDPD1, CTC1, NLRC3, AURKB, MARCO, SPRR2B, TYROBP, SPEF2, FAM25A, SCGB1A1, PDGFRB, RLN1, LILRB2, SLAMF6, KLHL17, ERMN, CES1, HDC, SETBP1, VSTM1, SH2D1A, KLHL3

Column: pcbi.1010761.s009.xlsx-Epi_GEMs-V6224
Genes (32): HSD11B1, MXRA8, CD247, CST1, LRP3, AOC1, NLRP2, MS4A7, MEOX1, IGFLR1, CAVIN2, CCR5, GJA4, ST3GAL6, MYCT1, ZNF256, PDGFRL, NEK5, NCAM1, FRY, TMEM204, ZFAND4, CARMIL2, LAIR2, FPR2, GPR55, TYMP, CD52, PF4, CRACR2A, RUNX1T1, KLHL17

Column: pcbi.1010761.s009.xlsx-Epi_GEMs-V6225
Genes (32): PACSIN1, CD1C, KLHL17, L3MBTL4, MXRA8, JAKMIP2, SAMD3, SULT1A1, NLRC3, CSF3R, CHRNA1, SLC14A1, CD52, PTPRN2, FBP1, SCIMP, SFMBT2, FCER1G, GSPT2, IL9R, KCTD21, CXCR3, C11orf21, ROBO4, CRABP1, SLITRK4, SLC49A3, HIGD1B, VSTM1, TMIGD2, NCR3, ITPRIPL1

Column: pcbi.1010761.s009.xlsx-Epi_GEMs-V6226
Genes (30): CST6, FGR, TTC16, GNG11, CLNK, PRKCB, RGS4, TMEM244, SULT1B1, SULT1C4, NEMP2, KLHL17, RGL4, MXRA8, METAP1D, LAIR2, CD300E, JAKMIP2, KCNG1, AK5, CDH5, FAR2, NIBAN3, FGF4, ASGR2, SCEL, SIGLEC14, DES, CD209, CD86

Column: pcbi.1010761.s009.xlsx-Epi_GEMs-V6227
Genes (35): SULT1A1, ADGRE2, SIGLEC14, IL17RB, MARCO, ARHGEF15, MCF2L2, SPINK6, CCDC184, OLIG1, F2RL3, PTGDR, SLC27A2, JAML, ICOSLG, CARNS1, CMKLR1, RNASE2, SERP2, GNGT2, MXRA8, LILRA1, ARL11, EID2B, PRKCB, VPREB3, CD40LG, HTRA3, CLEC10A, CTSB, KLHL17, NTRK1, RECK, ANKS1B, HP

Column: pcbi.1010761.s009.xlsx-Epi_GEMs-V6228
Genes (33): FCRL3, ZNF570, LGALS1, HCK, FAM25A, RGS5, KIF19, KLHL17, SCGB1A1, ITIH5, IGSF6, TYMP, HSF4, KIR3DL2, SCT, SCIMP, FCAR, SLAMF7, APOC1, CLEC4D, TFEC, COLEC12, SAP25, ZNF793, FGD2, MXRA8, ODAD3, GZMH, ABCB1, CSF3R, SIGLEC1, GPX1, DLEU7

Column: pcbi.1010761.s009.xlsx-Epi_GEMs-V6229
Genes (34): S100Z, SPRR2B, CLIC5, LILRA4, COL12A1, PIP, ABI3, FCAR, TOGARAM2, S100A4, SLC24A4, P2RY13, CSF3R, TCL1A, DIO2, SLC7A7, MCF2L2, MXRA8, KIR3DL2, CCR1, SPRR2A, TNFRSF11B, CRTAM, MMRN1, GPR18, GPHRB, SLC16A4, CD160, C1QA, KLHL17, ZNF441, COL6A3, TMEM273, MMP12

Column: pcbi.1010761.s009.xlsx-Epi_GEMs-V6230
Genes (31): LDB2, ZNF880, CEACAM6, GLT1D1, LY9, CLEC4E, DES, CST3, TIMP2, APOA1, NCOR2, CD19, HAL, MXRA8, F5, NRROS, KLHL17, SIDT1, LTF, PRDM8, FXYD2, FASLG, TF, PALM, TNFRSF8, ACVRL1, GIMAP5, PCDH12, LST1, MNDA, LAIR1

Column: pcbi.1010761.s009.xlsx-Epi_GEMs-V6231
Genes (34): APOBR, KCNK5, CCL18, CD19, KLHL17, SLAMF6, HGF, ADAM28, GATD3, SCML4, TPSB2, HAVCR2, FUT7, TNS2, RNASE6, GSPT2, GPR34, AOC1, MXRA8, PLVAP, CSF1R, DRC2, SLITRK4, RGS18, CKM, PADI2, ERMN, CD2, ZAP70, NR2F1, ASGR2, LRCOL1, LAIR1, SLAMF7

Column: pcbi.1010761.s009.xlsx-Epi_GEMs-V6232
Genes (34): C1QC, ABCB1, MLC1, SLC6A14, RECK, SULT1C4, PDGFRB, FFAR2, TNFRSF17, RTN1, PDE6G, AQP9, MROH8, KIR2DL3, ZNF382, LGALS2, FLVCR2, OTOA, CD177, CCDC102B, GPR171, MXRA8, BLK, CPA5, ERMN, DUOXA2, ZKSCAN3, MNDA, MEFV, LEF1, ARRB1, FAM25A, KLHL17, ZNF587B

Column: pcbi.1010761.s009.xlsx-Epi_GEMs-V6233
Genes (32): CYTL1, GPA33, MNDA, CYSLTR2, IQCN, KLHL17, CCR1, ACSL6, ZNF829, GIMAP8, FGR, GPR162, ZNF549, TBX21, HASPIN, KRT78, MXRA8, LAMP5, CRABP1, STXBP6, CNR2, ADGRG3, NLRP12, SLC6A16, CD52, KCNE1, AK5, CCDC184, PDK4, FOLR3, IL18RAP, FRZB

Column: pcbi.1010761.s009.xlsx-Epi_GEMs-V6234
Genes (34): TGFBI, CD200R1, PDLIM3, DLL4, C2, P2RX5, PDE6B, LILRA6, SCML4, C11orf21, FAM221A, KLHDC1, CXCR6, NHLRC4, FAM162B, C11orf96, TAL1, ZNF257, CXCL10, TMC5, SLC6A14, LGALS1, B3GNT7, P2RY8, ZDHHC2, PARP15, MXRA8, SRGN, KLHL17, KLRC1, LYPD2, KCNA3, MNDA, SIRPG

Column: pcbi.1010761.s009.xlsx-Epi_GEMs-V6235
Genes (32): SCN9A, SARDH, STAP1, SMPD3, ADGRG3, TLR8, SETBP1, PTGS2, CPNE5, LILRA2, JAML, PIEZO2, KLHL3, GNAO1, STATH, ACE, IFITM3, CST1, CCDC180, CTSS, NFE2, IFFO1, MXRA8, ZNF829, CLDND2, RGS13, KLHL17, CTSG, WNT2, SPI1, DPF3, COLGALT2

Column: pcbi.1010761.s009.xlsx-Epi_GEMs-V6236
Genes (30): MXRA8, NELL2, CLEC4E, CYYR1, WDFY4, PLCB1, KMO, IFNG, KLHL17, SPRR3, APOBR, C16orf54, CCR5, CD300LF, LGALS1, TNFSF8, CDH6, PCDH12, ZNF43, ABCB1, SLITRK4, PDCD1, THBS2, CD36, SLAMF6, LILRB2, TIGIT, DNAAF1, CXCL11, KIR3DL1

Column: pcbi.1010761.s009.xlsx-Epi_GEMs-V6237
Genes (27): C1orf162, TBX21, SIGLEC1, CLDN14, ADGRG5, GIMAP6, FLVCR2, E2F5, GNGT2, TMOD1, DNAH1, KLHL17, PRSS57, TTC16, VSIG4, LTA, MEFV, EDNRB, IL2RA, CR2, KRT23, MXRA8, SPIB, CRACR2A, SCIMP, CPNE5, TNFRSF11B

Column: pcbi.1010761.s009.xlsx-Epi_GEMs-V6238
Genes (37): CD1D, INSL3, GNG11, HTRA3, ZNF708, CMKLR1, TNFRSF11B, DPT, MAP2K6, SST, SCN9A, ELN, TMPRSS11B, SLA2, ATP1A3, MCEMP1, PCDH17, ZCCHC18, CABP4, LILRB3, ANTXR2, CD226, SPARC, RGS13, CYBB, KCNE1, KLHL17, PLXNC1, MXRA8, S100A4, CD19, CSF3R, LILRB4, FXYD2, LIPH, KCNA3, MLC1

Column: pcbi.1010761.s009.xlsx-Epi_GEMs-V6239
Genes (32): CR2, PPP1R14A, JAM2, SLAIN1, TMSB15B, KCNE4, IL10, KLHL17, SPIB, TFR2, ADAMDEC1, ENPEP, HSD11B1, PIP, CLEC4D, ZNF280B, CYBB, STATH, MMP13, RGS5, PDZD4, CD1C, CCDC141, NLRC4, DENND1C, S100A12, GDF10, MXRA8, TMEM100, SERP2, COX7A1, TXK

Column: pcbi.1010761.s009.xlsx-Epi_GEMs-V6240
Genes (30): MXRA8, MEF2C, JAK2, CCL3L3, CR1, CD40LG, FOXP3, XCL2, LILRB2, CHST13, CD1C, LILRA5, PIK3R5, KLHL17, FPR1, TNFRSF11B, KCNE1, CLEC7A, FGL2, CRCT1, PACSIN1, EPCIP, B3GAT1, SPI1, KCNJ8, CSF2RA, TOGARAM2, DYSF, ZNF671, ADAMTS6

Column: pcbi.1010761.s009.xlsx-Epi_GEMs-V6241
Genes (35): AZGP1, GNG2, LIN37, CCDC3, LTA, ZNF582, ADAMTS2, ABCD2, PGLYRP2, GPR55, MRC1, APOBR, CD34, KLHL17, FABP3, GLT1D1, SNED1, GPR35, IL17RB, LGALS2, ADAMTS5, MXRA8, KLRC4, GIMAP5, C11orf21, MMP12, CCL13, APOD, TMOD2, SCGB1A1, TNFRSF11B, CD300LB, GPR84, HDC, MYOM2

Column: pcbi.1010761.s009.xlsx-Epi_GEMs-V6242
Genes (34): CCDC141, SRPX, GPR162, ADAM28, SLC9B1, SULT1C4, SCEL, ZNF831, RUNX2, CD101, S1PR1, S100A4, CCR4, UBASH3A, SIGLEC1, CLDN5, GSN, CD300E, PDE6G, ADPRH, KLHL17, IL10, CD209, IL17RB, MXRA8, SYT5, GIMAP5, SCGB3A1, MNDA, ZNF345, SAMD3, TCL1A, C12orf42, PDCD1

Column: pcbi.1010761.s009.xlsx-Epi_GEMs-V6243
Genes (29): ABI3, TCAP, ZNF546, ADAMTS10, GPR34, BACH2, CDH11, KLHL17, PTCRA, RETN, YPEL4, SFRP4, ICOS, TOX2, ASGR2, CCL3L3, ZNF816, MXRA8, TFPI2, NLRC3, FABP3, MASP1, GPR55, RAB37, DNASE1L3, SCGB3A1, FCGR2B, GPBAR1, SPIB

Column: pcbi.1010761.s009.xlsx-Epi_GEMs-V6244
Genes (32): NPC2, AOAH, LRRN3, FPR1, KLHL17, FMO5, SARDH, CD79B, CD163, RNASE2, ZNF430, MXRA8, NIBAN3, TPSAB1, NCR3, LGR6, PAX5, LAMP5, MATN3, LILRB4, HTRA3, FRMD3, IGFL2, BRSK1, AIF1, PDE7B, FBP1, SFRP4, SIRPB2, KCNK12, TOGARAM2, RUNX1T1

Column: pcbi.1010761.s009.xlsx-Epi_GEMs-V6245
Genes (31): PRELP, CA13, GNG8, CD33, FCGR3A, KLHL17, PAGE2, ST6GAL1, CASS4, MNDA, CD163, IKZF3, CRTAM, SIRPB1, BRSK1, CTSG, MS4A7, MXRA8, NCR3, ADA2, ADGRG5, TLR7, SSTR3, RAB37, CST3, PIP5K1B, TMEM176B, CD101, ABI3BP, FAM162B, CLEC4E

Column: pcbi.1010761.s009.xlsx-Epi_GEMs-V6246
Genes (36): PRSS57, SYT5, CNR2, DUOXA2, FNDC1, LILRA1, APLNR, GNGT2, OPRM1, GPA33, CLDN10, AIF1, MXRA8, ARHGEF6, FIBIN, TNXB, ADGRG5, CD163, SIGLEC14, KCNG1, C1orf162, KLHL17, CST1, MPV17L, RAMP3, LILRA2, PARP15, CD4, PPBP, ZNF568, MEOX1, OMD, SIRPG, SMPD3, RPL7, ACVRL1

Column: pcbi.1010761.s009.xlsx-Epi_GEMs-V6247
Genes (32): PADI4, CD244, LIMS2, LILRB2, KCNE1, NPIPB15, KLHL17, ZNF484, CIMIP2B, MS4A4A, FOXP3, NLRP2, ZNF736, DRC2, DYSF, KIF5C, ADGRG3, TMEM100, BEX5, TMEM273, FCER2, MXRA8, VCAM1, A2ML1, TCAP, F8A3, CES1, NAP1L3, BNC2, MLC1, SLC14A1, FCRL2

Column: pcbi.1010761.s009.xlsx-Epi_GEMs-V6248
Genes (38): CELA1, PIF1, FCN1, PIEZO2, CXCR3, CD19, MXRA8, IFFO1, P2RY8, FILIP1, BICC1, TNFSF15, IGSF6, HDC, PAX5, KRT4, SLC9B1, TM4SF18, CLEC4G, PACSIN1, CLDN14, CCDC170, KIF5C, ATP10A, P2RY13, FGR, USP51, SLC14A1, FBP1, KCNJ8, ZNF528, LY9, PDGFRL, SIRPB1, MASP1, KLHL17, SULT1B1, VSIG4

Column: pcbi.1010761.s009.xlsx-Epi_GEMs-V6249
Genes (36): LILRA6, TFR2, RCAN2, RGS16, DLEU7, NHLRC4, ZNF439, MXRA8, PLCL1, CD209, TLR8, CKM, COL15A1, ERMN, COL19A1, CPVL, FAP, FRMD3, NCR3, MEFV, TAMALIN, CHRNE, ZSCAN12, GIMAP8, AIF1, LAPTM4A, ZNF831, GPR141, LAMP5, HASPIN, BLK, KLHL17, KLK1, SLAMF7, HPGDS, RTN1

Column: pcbi.1010761.s009.xlsx-Epi_GEMs-V6250
Genes (34): PLAC9, CD4, THEMIS, PAX5, CCR1, HK3, CD86, MAML3, MYEF2, ZCCHC18, HAS1, CYSLTR1, VAV1, MXRA8, PPM1L, ACSM3, FUT7, KLHL17, SOX17, FCGR1A, PDE9A, FPR2, MATN3, TAGAP, ZNF665, GPR162, TMEM273, WNT2, DRC2, ZNF816, FAM25A, ATP8B4, DOCK10, LILRA1

Column: pcbi.1010761.s009.xlsx-Epi_GEMs-V6251
Genes (34): RASGRP4, CYSLTR2, GIPR, CNR2, HK3, KLRC2, P2RY14, MXRA8, SMPD3, IGSF22, PMCH, APLNR, TNFRSF17, KLHL17, NLRP3, S1PR1, CEACAM5, PCDH17, NAALADL1, SRGN, ZNF257, IL22, CD1C, CCR2, SNX22, RADX, LRRC15, TSPAN32, TNXB, ANKS1B, DRC2, CD27, ADPRH, ZNF280B

Column: pcbi.1010761.s009.xlsx-Epi_GEMs-V6252
Genes (34): C3AR1, DNAAF1, IL18RAP, WNT5A, KIR3DL1, PPBP, CD1A, SOD3, PRG4, IL17RB, LRRC32, CXCR2, LAX1, GGT5, KLHL26, POU2AF1, S100Z, BRICD5, ARAP3, MCOLN2, MXRA8, KLHL17, MUC16, MBOAT1, IRAG2, MPEG1, DLC1, SLC18A2, SAMSN1, TESPA1, FCGR1A, PKHD1L1, VSIG4, RPA4

Column: pcbi.1010761.s009.xlsx-Epi_GEMs-V6253
Genes (34): P2RY10, CLIC5, AK5, PCDH12, CPNE5, ZNF382, SCGB3A1, SLN, CLEC12A, BPIFB1, PNMA5, CDH23, TUBA1B, CCR4, SPI1, ZNF256, DYNLT2, SIRPB2, MPEG1, PDE7B, MXRA8, TNFSF12, KLHL17, LILRB1, TNFRSF17, ACE, TMEM156, RNASE2, SMIM22, FCER1A, CX3CR1, EDNRB, ADAM28, ODAD3

Column: pcbi.1010761.s009.xlsx-Epi_GEMs-V6254
Genes (33): MAN1C1, CD1E, ATP1A3, PTPRO, MAN1A1, LILRB4, KLRK1, GSPT2, SLAMF9, C1orf162, TMEM244, GPR183, MXRA8, SLA, CD101, FAM177B, CYTL1, GIMAP6, ADGRF5, KLHL17, PCOLCE2, RETN, CARMIL2, FAM3D, IL13RA2, NAALADL1, TAL1, SGIP1, CCL11, LAX1, P2RY8, NATD1, SPN

Column: pcbi.1010761.s009.xlsx-Epi_GEMs-V6255
Genes (34): OSCAR, NR5A2, ZNF439, ADAMTS6, KLHL17, LGR6, CD22, ZNF549, DOCK2, NLRP12, ZNF182, S1PR3, GJA1, GFI1, MYCT1, GSN, CMKLR1, CXCL12, GPR55, PF4, ST6GALNAC3, ZNF493, CD33, CCR1, MXRA8, TMSB15B, FAM25A, CHST13, SLC24A4, ASGR2, CD79A, SHROOM4, GNGT2, KCNA3

Column: pcbi.1010761.s009.xlsx-Epi_GEMs-V6256
Genes (38): FOLR2, TNFSF8, SOWAHD, TTC16, TNFSF15, NHLRC4, GPR132, TMPRSS11B, P2RX1, CCL11, LAIR2, PRG4, ERP27, CCR5, CCL23, MNDA, TFR2, RNASE2, LYZ, LY9, KLHL17, LILRA5, FCGR2B, SPMIP8, MXRA8, KDR, CD177, ADA2, ZNF304, SCN9A, CD40LG, PEAR1, FPR1, FIBIN, ITGB2, NR4A3, RARRES2, FGF4

Column: pcbi.1010761.s009.xlsx-Epi_GEMs-V6257
Genes (39): GPR162, ZNF585B, PADI4, CCL18, CD40LG, TSPAN32, RCAN2, CP, FBXO41, CARMIL2, ZNF573, POU2F2, LRRC7, IL10RA, GRAMD1B, SLN, KLHL17, MXRA8, RASSF2, ZNF671, JAML, SLA2, GOLGA8Q, TMEM100, ZNF385D, SIGLEC5, ARRB1, UTF1, ELN, ABCB1, ZIK1, FGF4, TMT1A, LRRC25, CCL23, FPR1, GPR55, SGIP1, PPP1R3F

Column: pcbi.1010761.s009.xlsx-Epi_GEMs-V6258
Genes (36): DNAAF1, CATSPER1, ZNF665, MXRA8, NTRK1, RHOJ, SLAMF1, SPRR2G, ENPEP, PLA2G7, EMCN, PIP5K1B, FCER1A, KLHL17, TM4SF18, SNED1, ASGR2, CABP4, IL17A, RGS18, TNFSF4, FMO5, DPT, ADA2, TASL, CLEC4E, TIE1, OLR1, C11orf21, CXCR2, CXCR3, IGSF22, LTA, ALOX5, LILRA6, TESPA1

Column: pcbi.1010761.s009.xlsx-Epi_GEMs-V6259
Genes (34): SPNS3, LTA, JCHAIN, KLHL17, MXRA8, PPP1R16B, GFI1, PIP, AQP9, HAS1, MMP25, KLRC4, WDFY4, ARMH1, TMEM100, TMPRSS6, LMO2, LAIR2, EPCIP, TRAT1, RETN, NRROS, CDH5, STAP1, C2, PADI4, MCEMP1, RGS18, ZNF831, TSPAN32, ZNF141, FRMD4A, KRT23, MUCL1

Column: pcbi.1010761.s009.xlsx-Epi_GEMs-V6260
Genes (33): RASGRP4, TMEM273, COX4I2, PRKAR2B, UBAP1L, L1TD1, ZNF440, PLCB1, PRSS57, OSM, FSD1, OSCAR, LY9, TPCN2, KLHL17, F8A3, TNFSF8, CXCR2, SLITRK4, MAP2K6, TOX2, CCL3, CCL17, ZNF582, CYBB, KIR2DL3, MXRA8, TIMP1, ZNF624, FFAR2, CD300C, EMCN, FCGBP

Column: pcbi.1010761.s009.xlsx-Epi_GEMs-V6261
Genes (38): FXYD7, SPIB, AQP9, THY1, ZCCHC18, APOA1, POMC, ZNF256, GPR141, GPA33, NTNG2, MYOM2, CXorf65, NFAM1, NCF4, TMPRSS6, DPP4, FCRL3, GPR35, TSPOAP1, HGF, JAK3, PTX3, CTSZ, ENG, DMGDH, KLHL17, CDH5, ABCA4, ZAP70, CCL4L2, CD300LB, NIBAN3, FRZB, CD163, CRCT1, MXRA8, SDS

Column: pcbi.1010761.s009.xlsx-Epi_GEMs-V6262
Genes (37): CCL17, SLC14A1, ODAD3, TESC, ADAMTS10, MASP1, SDS, IL10RA, PRKCQ, CD244, P2RY10, DNHD1, ZNF569, KLHL17, COX4I2, CTSG, SIGLEC10, LILRA4, CD19, DPP4, GIPR, GPA33, FCGR3A, PILRA, PLCL1, XCL2, HPGD, FCAR, MPEG1, ZNF831, PACSIN1, FAM24B, MXRA8, NFE2, FMNL3, WNT2, LY86

Column: pcbi.1010761.s009.xlsx-Epi_GEMs-V6263
Genes (37): WFDC1, RASGRP4, KMO, RIPOR2, PARP15, RUBCNL, TFEC, MEFV, CPNE5, CRABP1, CEACAM21, CD1D, MXRA8, MMP13, FOXP3, DRAXIN, MPEG1, LRRN3, BPIFB1, KLHL17, TM4SF18, TESPA1, CCR1, DGAT2, P2RY8, ADGRG3, FRS3, SLC49A3, CPA3, AGR3, CYP4F22, ASGR2, SEMA7A, TBC1D24, NDOR1, C1QC, CD52

Column: pcbi.1010761.s009.xlsx-Epi_GEMs-V6264
Genes (35): DLL4, MRC1, TFPI, IL33R, NLRP12, FABP4, SFRP2, CPLX1, GPR183, MEFV, ASAH1, OLIG1, MSR1, CLEC4E, HSD11B1, NLRC4, USP51, SNAI3, CLDN10, FCGR2B, FNDC1, TESPA1, SPMIP8, ADAMTS2, WFDC1, ACKR1, ARSB, FPR1, MXRA8, ADGRG3, KLHL17, CARNS1, ABCD2, ANKRD55, ASGR2

Column: pcbi.1010761.s009.xlsx-Epi_GEMs-V6265
Genes (37): TCL1A, PAEP, CCL7, TFEC, P2RY8, KLHL17, FCGR2B, JAM2, SIGLEC10, S100Z, FCRLA, ADAP2, P2RY13, ASGR2, BEX5, CAVIN2, POMC, AK5, C1QA, RGS18, CLEC12A, ACSL6, CCN5, RNASE2, IRAG2, SIGLEC7, CTLA4, THY1, PLVAP, SCT, ACVRL1, SLAMF1, UTF1, OLIG1, PDK4, CLEC4E, MXRA8

Column: pcbi.1010761.s009.xlsx-Epi_GEMs-V6266
Genes (36): OLFML3, ADAM28, SARM1, MS4A4A, AZGP1, C16orf54, SPRR2B, GNG8, LILRA1, MXRA8, PRSS57, CLEC5A, CHRNA1, CD22, PDGFD, GZMM, FAIM2, SCML4, CD248, ADAP2, TMEM273, ROBO4, KLHL17, IL17A, ARAP3, GPR171, VSTM1, ABCB1, TTC9, VSIG4, PDE1B, FPR2, CLEC7A, SNTB1, NOD2, ADGRL4

Column: pcbi.1010761.s009.xlsx-Epi_GEMs-V6267
Genes (36): MB, KIR2DL1, IL21R, MYO15B, KLHL17, TMEM106A, PIK3CG, CD300A, HGF, CHST13, TMEM204, ADAMTS6, IL9R, GJA4, CD27, MAOB, WDFY4, MPZ, SIRPB1, CHIT1, STATH, PRDM8, KRT23, PLD4, TMEM100, GPR171, TOX2, CD22, CYBB, IL22, C3AR1, FAR2, AMZ1, SLC24A4, MXRA8, LTA

Column: pcbi.1010761.s009.xlsx-Epi_GEMs-V6268
Genes (31): CATSPER1, FCRLA, F5, IL22, IL17A, IL18RAP, FXYD6, ZBTB32, ADGRG3, F8A3, PAEP, ZNF583, NFE2, VCAM1, RASGRP4, ASGR2, PIK3AP1, CD300LF, AK5, C11orf21, CCR5, IL26, LDB2, MXRA8, ELN, SFRP4, FCER1A, SLC9B1, CLEC10A, KLHL17, TMEM273

Column: pcbi.1010761.s009.xlsx-Epi_GEMs-V6269
Genes (33): SARDH, CDH23, SLC35E2B, CD200R1, RASGRP4, LILRA5, KCNJ8, PIK3AP1, LYZ, MNDA, MMEL1, ARMCX4, AGR3, GPBAR1, GAS7, SCIMP, LILRB1, CNR2, LFNG, LRRC25, NIBAN3, RNASE2, PDGFD, CD300E, LILRA1, MAGEE1, KLHL17, MXRA8, PDCD1, SIRPB2, MS4A4A, SLAMF9, GPR55

Column: pcbi.1010761.s009.xlsx-Epi_GEMs-V6270
Genes (32): P2RY13, TYROBP, TFEC, TIMD4, CLEC4D, KLHL17, LYPD2, COL11A1, CARMIL2, S100Z, CCL23, LAMP5, APOA1, HP, SIGLEC7, ZNF736, PDGFRB, SPTSSB, DPT, ITGA10, SLCO2B1, CTSW, MXRA8, APOC1, GPR162, CRABP1, SLC14A1, BEX5, FRZB, CD79B, ANKS1B, LIMS2

Column: pcbi.1010761.s009.xlsx-Epi_GEMs-V6271
Genes (34): CHRNA1, PPIAL4G, AOAH, FAR2, TPSAB1, ZNF350, PAX5, KCNA3, IFFO1, CCRL2, BNC2, KLHL17, APOC1, PDGFD, TMEM244, SNX20, LILRA6, MXRA8, ZNF546, ZMAT1, CLEC4G, KCNE4, PCSK1N, P2RX1, SP140, SEZ6, RASGRP4, APOBR, ZNF549, TNFSF8, FCER1A, ENPP5, TLR8, PCDH9

Column: pcbi.1010761.s009.xlsx-Epi_GEMs-V6272
Genes (34): ALDH5A1, TLR8, ZIK1, PDE1B, CD4, KBTBD11, TTN, HGF, SH2D1A, TYROBP, NCR3, MXRA8, FCRLA, STRADA, MASP1, COL11A1, LAIR1, MMRN1, F13A1, TNFSF8, SLC18A2, MEFV, COL5A1, TDRD9, DIPK2B, KLHL17, HAMP, PTCRA, CCL3L3, SPNS3, MMP7, SLC6A14, CTSZ, ABI3BP

Column: pcbi.1010761.s009.xlsx-Epi_GEMs-V6273
Genes (32): IL10, MXRA8, FAP, P2RY13, ZNF546, CCL21, SH2D1B, FPR1, CLEC4D, NLRP3, ZNF808, HDC, KLHL17, ATP6V1E2, SPIB, LAMP5, GNG8, TESPA1, CD1E, CYBB, COL7A1, MYL2, ASGR2, TYROBP, ERP27, FDCSP, RGS13, DISC1, KIR3DL2, DERL3, ARRDC5, CELA1

Column: pcbi.1010761.s009.xlsx-Epi_GEMs-V6274
Genes (33): KIF21B, TMPRSS11B, SCGB1A1, MXRA8, GDF10, CD1A, TFR2, SGIP1, FXYD6, VSTM1, C1QC, FPR2, CXorf65, SIRPB1, TRPV2, ABI3, FSD1, GRK5, CLEC4G, LTF, CCL23, KLHL17, GNGT2, CD86, BFSP2, PLCL2, SAT1, SLAMF1, CD244, ZBTB16, SNAI3, LILRA2, IGSF6

Column: pcbi.1010761.s009.xlsx-Epi_GEMs-V6275
Genes (36): TNFSF12, TLR8, SELP, IL17RB, ELN, NFE2, CDH11, KLHL17, DLG4, MXRA8, CCDC141, PNMA5, CD4, CCDC136, PAEP, CSF3R, NR2F1, CDH6, ZMAT1, CD300LB, PRICKLE4, IL26, FAIM2, FLT1, AOAH, APOC1, IRAG2, CLDN10, SHROOM4, PDE6B, C1QB, C11orf21, ZFP82, CD244, IGSF22, MCEMP1

Column: pcbi.1010761.s009.xlsx-Epi_GEMs-V6276
Genes (35): DHRS9, ZNF665, ZNF582, CR1, IL2, KLHL17, ACTG2, FCRLA, KCNE4, PAX5, SPMIP4, SLC7A7, SIGLEC14, TCL1A, CD79B, SMPD3, S100Z, DLL4, ZBTB16, ABTB3, BTK, ACSL6, C3AR1, ZNF671, UCN, IL2RA, FCRL1, ELMO1, NELL2, AZGP1, HIGD1B, ZNF525, MXRA8, LILRB2, NLRC4

Column: pcbi.1010761.s009.xlsx-Epi_GEMs-V6277
Genes (37): CARNS1, TMIGD2, COL5A3, FBN2, PLCE1, FABP3, PRG4, BFSP2, HCK, CD1D, SERPINE1, UBASH3A, TCL1A, LIM2, FMOD, LTF, MUC16, SIGLEC5, KLHL17, ZNF736, CMKLR1, MXRA8, CDA, PAEP, CLEC12A, BICC1, RDH5, CNR2, LGR6, ZNF816, TPSB2, P2RX1, FN1, RTN1, FCGR3A, TNXB, MS4A6A

Column: pcbi.1010761.s009.xlsx-Epi_GEMs-V6278
Genes (35): DPP4, CES1, P2RY10, ZNF683, MXRA8, MPEG1, ZNF222, ADAMTS4, NRGN, FAM78A, SLITRK4, FCAR, GIPR, SFMBT2, ARHGEF6, FNDC1, CR1, PIGR, CNR2, GPR162, C1orf54, CARMIL2, IRAG2, SLC35E2B, CATSPER1, TLR8, PLA2G7, KLHL17, SERPINA1, TNXB, ABI3BP, CD22, MMRN1, SLC24A4, GOLGA8Q

Column: pcbi.1010761.s009.xlsx-Epi_GEMs-V6279
Genes (32): CTSS, MYLK, CR2, MFAP4, MEFV, FCGR2B, ZBTB32, TNFSF15, KIF21B, CDH6, MXRA8, LRRC15, RTN1, OPRL1, CD1E, ADAMTS9, NEFL, CRACR2A, KLHL17, SLC35E2B, TNXB, PPIAL4G, BRICD5, NLRC4, GAS1, LILRA6, RCAN2, ENPP2, TMEM100, DOCK2, FCRLA, SSTR3

Column: pcbi.1010761.s009.xlsx-Epi_GEMs-V6280
Genes (34): SPINK5, CXCL12, DPF3, COL19A1, P2RY10, PNMA5, FSCN1, FCGR2B, PPIAL4G, GPR162, VSIG4, COLGALT2, ITGAX, HLX, SAP25, CLIC5, GCNT1, SIDT1, UTS2, KLHL17, ZNF256, FCRL2, MSR1, JHY, MXRA8, RUNX1T1, SLC9B1, LILRA6, P2RY8, CD244, CHN2, SLC35E2B, OLFML2B, PDZD4

Column: pcbi.1010761.s009.xlsx-Epi_GEMs-V6281
Genes (32): ZNF816, IRF4, AFF3, CXCL9, SDS, FAM162B, TNFRSF11B, CCR5, CD3G, PAQR8, CLIC5, ENPEP, SLC35E2B, RADX, GNGT2, MXRA8, CR1, PROK2, TMIGD2, CD300C, SIGLEC5, CD300E, ADAMTS2, NLRC3, CLEC12A, FPR2, KLHL17, CD1E, FCER1A, COL8A1, MVB12B, PIEZO2

Column: pcbi.1010761.s009.xlsx-Epi_GEMs-V6282
Genes (36): LYZ, CCR5, PBX3, F13A1, CD27, PRAM1, MXRA8, GRN, LRRC25, GPR183, SLC35E2B, LRRC69, FPR2, DPEP2, FCGR1A, CRABP1, SPRR2F, NLRP2, CCR6, SELL, TCL1A, ABCD2, SCGB1A1, COL14A1, KLHL17, CD209, NAP1L3, PNMA5, SH2D1A, DOCK2, CDH6, LAIR2, ZNF257, CMKLR1, MAOB, NTRK1

Column: pcbi.1010761.s009.xlsx-Epi_GEMs-V6283
Genes (36): CCR2, CLEC5A, AQP9, CD72, LILRA6, LRRC32, CAMK1, CLDN10, RCAN2, DNAAF1, SLC35E2B, MXRA8, PSAP, GPA33, LMTK1, KLHL17, DIPK2B, ACE, PI16, CD300LF, PLD4, PPIAL4G, SCIMP, PDGFD, TNFRSF17, SLITRK4, CD1A, F2RL3, PACSIN1, SPRR2B, SLC2A3, PAX5, GPR141, PREX1, SIGLEC10, IL10

Column: pcbi.1010761.s009.xlsx-Epi_GEMs-V6284
Genes (34): SLC35E2B, ENTPD1, ANKS1B, SLC24A4, KLHL6, PDGFD, CD33, RASGRP4, PTPRO, TNFSF8, ARRDC5, KLHL17, SPIB, DIRAS3, TNNT3, CLEC12A, GPX1, SFRP4, MARCO, TSPAN32, ENHO, ATP8B2, PIEZO2, CEACAM6, TAL1, CLNK, NFE2, COL11A1, CCR5, NLRC4, APOBR, MXRA8, S100A12, CD300A

Column: pcbi.1010761.s009.xlsx-Epi_GEMs-V6285
Genes (39): ATP6V1E2, GAB3, SLC16A10, IGF1, FCGR2B, AMZ1, RUNX1T1, TPSB2, EREG, NR2F1, ENPP5, JAKMIP2, TFR2, DOCK2, KLHL17, DYNLT2, MXRA8, ADAMTS10, SIGLEC1, ZNF583, EOMES, IRAG1, NLRC3, ST8SIA4, FBP1, SLC35E2B, TDO2, PMCH, MUC16, CCN5, FAM78A, LRRC25, HOXB2, CD300LF, ADGRF5, CEACAM21, PIK3AP1, NTNG2, CXCR2

Column: pcbi.1010761.s009.xlsx-Epi_GEMs-V6286
Genes (34): MXRA8, GPR34, CD33, CLEC12A, SCEL, TFEC, SCML4, ARID3B, SLC35E2B, ADAMTS10, FRMD3, IL17RB, SDS, TMEM273, S1PR1, IGF2, ABCB4, UBASH3B, TBX21, RNASE2, KLHL17, STATH, C3AR1, EID2B, PECAM1, GPR183, LRRN3, TCL1A, FCER1A, CX3CR1, COLGALT2, FCRLA, LILRA5, FPR3

Column: pcbi.1010761.s009.xlsx-Epi_GEMs-V6287
Genes (36): TNIK, UTS2, SIRPG, ZNF417, TPSB2, BLK, MRPS24, KLHL17, AGMAT, CD180, TMPRSS6, BTLA, MXRA8, CATSPER1, CD80, SLC35E2B, ACVRL1, GZMM, CD300LB, TNNT3, C11orf21, ATP8B4, IL26, ABCD2, S100A11, SPNS3, CD300LF, OLIG1, GNGT2, FFAR2, TYROBP, ADGRL2, PLA2G2A, INSL3, LILRB4, CARD11

Column: pcbi.1010761.s009.xlsx-Epi_GEMs-V6288
Genes (38): CD33, FBP1, MVB12B, TYROBP, DOCK2, CCL23, ABCA4, FFAR2, KRT19, CHRNA1, PIGR, PABPC1L, C16orf54, GREM1, NLRP2, P2RY13, PTPRO, CLEC4D, TMEM273, CYBB, MXRA8, CYSLTR1, SLC35E2B, CACNA1A, C1QB, FAM162B, RASGRP4, ZNF665, FNDC1, AIF1, RECK, KLHL17, ESM1, KCNK5, ACTL8, ITGB2, DNAAF1, CYP4F22

Column: pcbi.1010761.s009.xlsx-Epi_GEMs-V6289
Genes (38): NCAM1, RNASE6, CR1, CARNS1, LRRC69, ZNF829, ZCCHC18, ZNF429, MCOLN2, KLHL17, SLC27A2, GDF10, OSCAR, SLC35E2B, CD300LB, CD101, BRSK1, MXRA8, SELE, PROK2, SERPINA1, PDE1B, SULT1B1, YPEL4, ZNF525, ACTR3B, BPIFB1, FHL1, STAP1, ABI3BP, CLEC4E, CPNE5, CEACAM21, NCR1, LILRA5, CSF3, IFITM3, PDE6G

Column: pcbi.1010761.s009.xlsx-Epi_GEMs-V6290
Genes (33): FNDC1, GPR34, BLM, PARP15, KIR2DL3, VIM, KCNE1, MYO7A, ZKSCAN3, OLFML2B, OPRM1, CLEC4E, KLHL17, MSR1, MMRN2, GPR162, MXRA8, GDPD5, FGR, VCAN, OLIG1, OLR1, CNR2, CD80, ADGRF1, CCDC152, SLC35E2B, CEACAM4, GAB2, TIPE2, PIP, DPT, CYYR1

Column: pcbi.1010761.s009.xlsx-Epi_GEMs-V6291
Genes (35): PRCD, ZNF182, CHST13, SPNS3, CYSLTR2, SLC35E2B, GNGT2, KLHL17, ENPP2, ADA2, ZNF234, IGF2, AOC1, L1TD1, MPEG1, MXRA8, STXBP6, TGFBI, DOCK2, KRT4, CD163, TM4SF18, CLEC4D, APOBR, DLEU7, SIDT1, AMZ1, OLIG1, DES, CXCL12, MUC16, LST1, PGLYRP2, CLEC4E, HAVCR2

Column: pcbi.1010761.s009.xlsx-Epi_GEMs-V6292
Genes (37): SLC16A10, KMO, FCAR, CD80, TIGIT, COL10A1, CCL19, CLNK, ARRDC5, TPSB2, SETD6, KLHL17, OLIG1, TMEM170B, ZNF549, HDAC9, SIT1, CYTL1, IRF8, SLC35E2B, SP140, C11orf21, MXRA8, TMPRSS6, IL26, BRSK1, CYBB, TOX, CEACAM5, KCNK12, LRRC25, ODAPH, TGFBR3, TDRD9, RBP5, GPA33, KIR3DL1

Column: pcbi.1010761.s009.xlsx-Epi_GEMs-V6293
Genes (37): TTC9, SEZ6, PDGFRA, KCNE1, TPSB2, GLT1D1, OTOA, RGS18, MXRA8, CARMIL2, LILRB2, COL6A2, SLC25A42, FCRLA, LY86, ASPHD2, LRRC25, AOAH, MSR1, ERP27, SLC35E2B, CD300A, C1QC, TAL1, KLHL17, PIP, MYBL1, LIM2, VSTM1, CCDC170, MS4A1, NLRC4, CHIT1, PDZD4, ZNF682, ADGRF5, COXFA4L3

Column: pcbi.1010761.s009.xlsx-Epi_GEMs-V6294
Genes (30): P2RX1, KLHL17, ADA2, NTRK1, MS4A6A, S100B, ZFPM1, BPIFB1, LPL, MXRA8, CLEC10A, SIRPG, CLEC4D, TIMP2, BLK, OLR1, NIBAN3, CD79A, ZNF671, SLC35E2B, CD300C, SPN, FCAR, CD36, SCML4, PNMA5, F13A1, TNFSF15, SUMO4, SIGLEC14

Column: pcbi.1010761.s009.xlsx-Epi_GEMs-V6295
Genes (34): CLEC12A, OSCAR, SYT15, CCDC141, ERP27, PDE6G, MROH8, INSL3, CEACAM5, RASGRP4, ZNF585A, SOD3, MXRA8, SPI1, CCR2, SNED1, GNAO1, SRGN, MS4A6A, HAS1, CEACAM21, CD86, TNFRSF8, SLC35E2B, ROBO4, KLHL17, RELN, GSPT2, CST3, CD19, MS4A4A, ACKR1, HCK, CEACAM4

Column: pcbi.1010761.s009.xlsx-Epi_GEMs-V6296
Genes (34): ITGA10, CHRNA1, CEACAM6, SLC18A2, COL13A1, KLHL17, MXRA8, CD1A, CFP, IL18RAP, RGS13, CD19, ADGRG3, TPSB2, MMP12, ARRDC5, ZNF546, TLR7, SLC35E2B, HOXB4, SIRPB1, COL10A1, RAB39B, IGF1, LRRN3, CXCR3, CSF2RA, FCN1, RNASE2, BCAT1, KCNJ8, CHST13, GPBAR1, CCDC180

Column: pcbi.1010761.s009.xlsx-Epi_GEMs-V6297
Genes (31): GOLGA8Q, NIBAN3, KLHL17, FDCSP, FCER1G, PLAC9, SLC35E2B, GIMAP5, MXRA8, PDLIM3, MUC16, NPC2, F13A1, CD1E, FLVCR2, CXCL12, CD300LB, CD300LF, KIF21B, OSCAR, ANPEP, TREM1, PLA2G7, GPR162, NLRC4, MRC1, FILIP1, CLEC10A, MAN1C1, SPRR2G, PIGR

Column: pcbi.1010761.s009.xlsx-Epi_GEMs-V6298
Genes (34): KCNA3, CLNK, P2RY8, ENTPD1, NLRC4, ZNF582, CLEC4E, JAM2, NME8, GPBAR1, ADAMTS6, SIGLEC10, CCL7, CSF3R, FABP3, SLCO2B1, CATSPER1, KLHL17, COL15A1, ZNF257, LRCOL1, MXRA8, CCDC141, SLC35E2B, TBXAS1, FCN1, PTCRA, FAR2, ENPP4, DLEU7, ZNF677, APBA2, RNASE2, C1QA

Column: pcbi.1010761.s009.xlsx-Epi_GEMs-V6299
Genes (33): SLC24A4, CLDND2, RCSD1, CR2, SETBP1, TNNI2, SLC35E2B, HK3, IRF8, MEFV, NCR1, KLHL17, S100Z, CLEC4G, CEACAM4, P2RY14, CARNS1, PMCH, FCAR, RASGRP4, MAML3, MXRA8, CD8A, SUGCT, PIP, RHOJ, RGS13, GPRIN3, PLD4, HCK, GPR55, VSTM1, IRF4

Column: pcbi.1010761.s009.xlsx-Epi_GEMs-V6300
Genes (32): CTSZ, FAM162B, RETN, NLRP3, C2CD4B, SNX20, BFSP2, HAVCR2, CXCL11, SYT11, RNASE2, CD86, FILIP1, PPP1R16B, CCN5, A2ML1, ARHGEF40, FDCSP, PCDH9, ROBO4, SAMD3, NME8, KLHL17, HK3, SLC35E2B, TIMD4, UBASH3A, CLEC4C, NIBAN3, MXRA8, PLA2G7, KIAA0825

Column: pcbi.1010761.s009.xlsx-Epi_GEMs-V6301
Genes (30): CLEC4A, GPR34, BEX5, DES, CPA3, SLC35E2B, ST8SIA4, PIK3R5, KLHL17, SOWAHD, POU2F2, SPIB, SPRR2B, CD86, TFR2, STATH, SGSM1, TMIGD2, SIRPB1, ERP27, GPBAR1, ZNF831, HASPIN, CLEC5A, FIBIN, MXRA8, SLC43A1, ZNF682, SCIMP, GNAO1

Column: pcbi.1010761.s009.xlsx-Epi_GEMs-V6302
Genes (28): TNFRSF17, CD300E, SLC49A3, CLEC4E, KLHL17, PLXNC1, CCL4L2, NCDN, F2RL3, SLC35E2B, MEOX1, ZIK1, FUT7, MPV17L, PLD4, CST1, ITGA9, FGL2, MXRA8, CD300LB, SLAMF1, CD248, SH3BGRL2, SLA2, MPZ, ELN, FCER1A, SMPD3

Column: pcbi.1010761.s009.xlsx-Epi_GEMs-V6303
Genes (40): ZNF568, CEACAM5, PLA2G2A, SDS, LTA, GPR18, LRRC32, ERMN, S100Z, TPCN2, MYL2, ADGRL4, PCDH17, CKM, MYEF2, WBP2NL, CEACAM6, HCK, MLC1, ZNF253, F13A1, CCDC184, GPR55, TMEM244, SLC35E2B, BLK, PIP, KRT75, EPB41L3, FGR, LGALS2, ZNF385D, ZNF671, KLHL17, STC2, MSR1, DPF3, SLITRK4, MXRA8, MMP13

Column: pcbi.1010761.s009.xlsx-Epi_GEMs-V6304
Genes (31): CLEC4G, MXRA8, BEX5, ZNF682, PILRA, LRRC2, PLD4, F13A1, AIF1, GPR65, ZNF525, GPR84, CD300E, ACE, FIBIN, IRAG2, MS4A7, PIK3AP1, LYVE1, RCAN2, PKHD1L1, B3GAT1, CATSPER1, SLC35E2B, OTOA, MYCT1, HDC, ATP8B2, MNDA, UTS2, KLHL17

Column: pcbi.1010761.s009.xlsx-Epi_GEMs-V6305
Genes (35): HDC, JAKMIP1, CCR6, LRRC32, KCNK12, MXRA8, CD33, RGS18, MMRN1, IFI30, MCEMP1, LCE3D, PI16, HOXD9, CCR1, C1orf162, ZCCHC18, C1QA, P2RY13, CHRNA1, ADAMTS9, RGS4, SST, TOGARAM2, SLC35E2B, FAM78A, TPSAB1, OPRM1, KLHL17, IRAG1, CLDN11, CX3CR1, PROK2, CDH6, COLGALT2

Column: pcbi.1010761.s009.xlsx-Epi_GEMs-V6306
Genes (28): SMAD9, KCNE1, AGAP9, RELN, MXRA8, CEACAM4, KLHL17, LYZ, CLEC4D, AFF3, P2RY8, SPMIP8, STC1, SLC35E2B, XCL2, KIR2DL1, LY86, PRKCB, ABCD2, COL12A1, GPBAR1, PRG4, FRZB, PDZD4, RNASE2, ALDH5A1, ZNF257, ZNF382
